Gene lists read by software from the paper's tables and supplementary files (Rummagene). Names were converted to human gene symbols, whatever the organism studied; row order is not kept.

Genes (12): MSH3, PARP2, RPA3, MSH4, GTF2H4, DUT, NHEJ1, CDK7, MPG, PMS2, RPA2, BLM
Column: geae006.nxml-Table_1-Tagging_SNP

Paper: PMC11911008
